Paper: PMC5713433
Gene lists read by software from the paper's tables and supplementary files (Rummagene). Names were converted to human gene symbols, whatever the organism studied; row order is not kept.

Column: ijms-18-02467.nxml--Gene_Name
Caption: used for analyzing the three-month-old mice, we reported only 14 differently expressed transcripts (DETs) (**Table 3**)  Relative fold change and functions of DETS in 8-month-old miceCASP1CASP9PSEN2DRD2CHGBRGS4HSPA4PARK7ATXN2CDC27FBXO9UBCUBE2KPARK2
Genes (14): PRKN, PSEN2, UBC, DRD2, HSPA4, FBXO9, CASP1, UBE2K, PARK7, CHGB, CASP9, ATXN2, RGS4, CDC27
